Paper: PMC12640353
Source: Rummagene, which extracts columns of genes from supplementary tables. Genes are given as human symbols even where the study used another organism, and not in the table's order.

Column: 335_2025_10170_MOESM7_ESM.xlsx-Table_S5-Genes
Genes (25): TENT4B, TAFA1, TNR, MIA3, CDH12, NLRC5, NEGR1, PRKG1, PRR16, ERBB4, NOS2, NCBP1, ASAP1, GRIK4, PCLO, KIF21A, ALK, POSTN, FER, CAMK2B, QKI, SLC35D3, ENPP2, PCSK5, NPPA

Column: 335_2025_10170_MOESM7_ESM.xlsx-Table_S7-Gene
Genes (129): APBB1, HYCC2, AQP6, NRXN3, GMPR2, KDM2A, METTL6, ZCWPW2, GLRA1, NELL1, EBF3, FHIT, ANGPT1, FAS, E2F3, ADAMTS20, MAP3K9, TSSK4, ZNF639, RTN1, CCDC81, DCLK2, TGOLN2, ST3GAL3, DYDC2, CMSS1, ABI3BP, EAF1, IFT25, UNC50, GARRE1, ARHGEF3, PARD3B, TCF12, KIF13A, MEGF11, NPAS3, CWC27, ZNF688, TINF2, GRHL2, JARID2, TCF7L2, CTNNA2, VANGL2, TGM1, SSBP2, FILIP1L, GPLD1, DOCK1, ELMOD3, SORCS3, SYN3, PLN, IGIP, AZI2, RPUSD2, PAK5, MFN1, GALNTL6, ORC2, APH1B, CEP85L, NEDD8, FAM184A, HNMT, TPH2, C6, SHISA9, AQP5, MGAT4A, FTO, KLHL29, ACTA2, CDK8, PDS5B, EPSTI1, DLGAP2, MDFIC, ZBTB1, ZDHHC14, KNL1, ZNF689, ALDH5A1, DIO1, GPR12, AKT3, MDP1, RNF6, CENPE, ABCC8, SLC44A5, TM9SF1, PTPRF, LOXL2, RACGAP1, PURA, LRP2BP, ZBTB25, TRIQK, BTBD9, DYDC1, EPAS1, RASAL2, AQP2, ARHGEF38, FBXO28, RETSAT, GABRG3, CD109, DAB1, AKAP5, OVCH2, SLC6A5, FBXO7, GPHN, SNX25, PCDH9, BNIP3, SMPD1, OSBPL1A, CACNA1E, SLMAP, TET2, CAP2, ID1, CTNNA3, WWC1, SEMA5A

Column: 335_2025_10170_MOESM7_ESM.xlsx-Table_S8-Genes
Genes (20): KDM2A, SLC6A5, RETSAT, PARD3B, SLMAP, RTN1, PURA, GLRA1, CTNNA3, WWC1, CACNA1E, ZBTB25, HYCC2, DIO1, ID1, DAB1, LOXL2, NELL1, FHIT, AKAP5

Column: 335_2025_10170_MOESM7_ESM.xlsx-Table_S10-Gene
Genes (574): CHRNA4, BAK1, LIM2, IL17C, HMGCL, CENPV, FAM20B, SACK1G, ZNF469, NEK10, PDLIM5, LYPLA2, ARPP21, EIF1, SLC47A2, ENAM, CSNK1G1, E2F6, MAGI1, UBE2Z, CHST11, ETS2, BRCA1, NIPA1, CEP350, PPID, MVD, MYD88, CHMP1B, DSTN, USP10, SRSF11, KLK5, BFSP1, RDH5, RBMS3, BLOC1S1, DEF8, STAC, NCOR1, ATXN7, HOOK1, ERGIC2, NUDT3, GPR32, TM9SF1, KIZ, RAB8B, RAB18, HECW2, POGK, ZCCHC9, REC8, CORO2B, BMPR1B, HOXB7, KL, PSD3, EID3, SPIRE2, ADORA2B, NXT1, RERE, RPAP3, YTHDF1, HDAC11, BIRC7, TOP2A, GRHL3, DHRS1, RUNDC1, GRM6, NIM1K, IMP4, SPECC1, CA5A, NEDD8, TMEM220, KLK1, RAD51B, CABS1, DRC4, RALGPS2, NR2C2, GNAL, ALDH3A2, POLR3B, TNS4, ZNF624, FAM76A, BICC1, HNRNPDL, FOXF1, ACMSD, NDNF, DLG1, TAFA5, ILDR2, ACAA1, ANKRD13C, STX12, PITHD1, GREB1, LRRFIP2, PHF1, MAML1, WASF2, NUP205, PDS5B, RRBP1, CCDC174, CFAP52, SNX13, CACNB2, SHMT1, SLC6A6, ABCC11, SYNGR2, EPN2, DCLK3, FOXC2, MOB1B, MMP19, TRANK1, KRT35, DNAH17, SOD2, KLHL11, AXDND1, SPTLC1, KLHL10, CSRNP1, FIGN, LRGUK, DNAJA2, RCAN3, CADM2, DNAH7, HPGDS, RPS21, RAPGEF3, CYTH1, SKAP1, TUBGCP5, SPIRE1, SYNGAP1, DYNLT1, ZNF169, TCOF1, RND2, STEAP4, PNRC2, EIF1B, CBLN3, SERPINI2, WDTC1, VSIG10L, MELTF, IL22RA1, DZANK1, FAM163A, AFMID, SLC24A3, LPIN1, TXNDC2, RPL27, ABCC12, MEAK7, TMEM181, PRELID3A, CBX1, CA12, TPD52L1, CLDND2, BANP, CELA1, PIRT, GRSF1, ETFB, IFNLR1, GZF1, IKBIP, PIEZO2, SINHCAF, STPG1, APH1B, CTH, ACSF3, P3H4, ANGPTL1, SEC23B, RAPGEF2, DNAJC14, USP3, WDR48, EZR, KLK11, SIAH1, VAT1, ZNF286A, ARL5A, ALDH1L2, TRPV2, CX3CR1, DHX8, ENOPH1, TDRD5, KRT38, KRT17, NEB, CPN2, DAB2, ALX1, SOAT1, MYRIP, CASC3, FANCA, ATP13A3, RNF217, THBD, PHKB, BHLHE23, KRTAP1-1, PNLDC1, ST8SIA4, SFXN5, CNR2, RIC8B, LRRC75A, ITGA7, ARHGEF4, TGM1, CTU2, METAP2, KRT20, AMBN, STAT5A, TMEM150C, DTD1, TENM3, CTDSPL, SHCBP1, FZD8, MYLK3, JUP, PDCD10, KIAA1217, WDR49, EOMES, TMTC1, N4BP1, CBFA2T3, LRRC15, MTUS2, SIGLECL1, PABPN1L, ELOA, CSTL1, PSMD3, CARMIL3, ATP23, NBR1, KLK10, ACOT12, LONP2, AMTN, HCRT, KLK6, KHDRBS2, SRRM1, IGLON5, SLC38A7, SYT10, SLC4A7, CEP192, VDR, SLC13A4, USP44, VILL, DLEC1, ATOH1, UTP3, TMEM106B, CDK17, ALDH1A1, SLC38A2, FBXO31, SNAI3, TADA1, KRT24, CCR8, PCSK2, LDLRAD4, DAZAP2, CAMTA1, PIEZO1, ZFPM1, RALGAPA2, HDAC7, TCP11L2, IGFBP4, OVCH1, SYNPO, RFC3, ULK4, GALNTL6, SLC38A4, INPP4B, KRT32, ZC3H18, TXNRD1, HOXB6, FAM114A1, TSSK4, KHNYN, ENTPD3, APBA1, SLC4A4, CKAP4, RNMT, SARNP, CFAP61, NFATC4, ADAM22, NPHS2, KLHDC4, GALNT6, NFYB, CSF3, AKAP10, RBBP8NL, KRT222, VOPP1, SMARCAD1, ADAMTS2, HOXB9, CEACAM18, KLK9, KDF1, TOR1AIP1, DBNDD1, GMPR2, RGSL1, MDP1, RNF187, ZNF432, ARHGAP28, TMPO, SLC25A38, SNF8, ZNF385D, ETV4, STARD13, RFX4, APAF1, SLC7A5, ITGB1, FGGY, CST3, KRT34, MSL1, KRT36, DCK, NAPB, NRP1, FOXA2, SLC5A10, USP43, NRL, HOXB8, APCDD1, RNF166, SSBP2, C9, SCN10A, RARA, MTPN, ITGA9, SDR39U1, TINF2, GHDC, PTPRM, RIN2, RUFY3, AZI2, IMPA2, TBC1D21, MUC7, CTNNB1, ZRANB2, NKG7, CCDC7, RXFP1, IFI35, JCHAIN, ACLY, VAPA, HSP90B1, ZBTB9, GOT2, PSMD6, RNF31, NUAK1, ZNF175, GLUL, LRP1B, GAS7, NEUROD4, FGR, USP36, LRRC40, ABL2, CRNKL1, CACNA1G, FAM174A, CDC6, MGAT5, PTPN2, THRA, SETBP1, PTGER3, PTPN18, FOXL1, CD63, NETO2, RUFY1, PCED1B, FYB1, IP6K3, VWDE, IPO4, EGFR, STAT3, GOLGA4, SERPINI1, RAB5C, CLIC4, TMEM106A, MIMS1, GALE, ZNF619, SLC4A8, MYOM3, FAM43A, ARHGAP21, NIPAL3, CALM2, APRT, GLT8D2, ACAT2, SRSF10, ID3, ZSWIM7, PRDM5, PLEKHB2, CACNB4, PTGES3L, SNX5, RUNX3, AHDC1, LAMA5, SNX11, PRPSAP2, SLC22A14, XYLB, ARL5B, MED24, TESPA1, GADL1, SMAGP, RBBP9, KIAA1328, MLH1, FAM168B, GRAP, ADAMTS9, JPH3, SLC41A2, SYTL3, ZNF879, CPNE6, BIRC5, OXSR1, NFE2L1, MRPL18, CST11, ANKS1B, SLC16A7, E2F2, RASGEF1B, PRICKLE2, ANXA1, KIFC1, ALDH3A1, MTHFSD, TK1, GRM4, ORMDL2, DAPK2, MOBP, KRT12, KLK12, PIGL, SLC45A1, STK31, SLCO4A1, PRIM2, HAP1, IRF9, LSG1, TRAPPC2L, NUDC, CALCOCO2, KLK8, ACP4, TGFBR2, FARP1, SCN5A, NUP210, CNOT1, VEZT, ANKRD11, FNDC1, POLR3F, OSMR, PAX1, CUTA, PIP5K1B, TMC1, RABGGTA, NSUN6, UNC5C, RPL14, TTC21A, SIGLEC10, HCFC2, ZBBX, SMARCE1, PGS1, KLK15, LAMA1, SLC9A1, NDRG4, TMEM222, ATP5MC1, FUCA1, CABLES2, VMA22, GRID2, GRIP2, ZNF648, ENDOU, PPP1R8, RAB31, RPS14, CD74, SYTL1, GALNS, ABTB3, CDT1, NKAIN2, ZCWPW2, MPPE1, NCKAP1L, TMEM163, RAB11FIP5, STAT5B, NDST1, TTLL6, TDG, NR1D1, KCNQ2, SLC17A9, TCP1
